Source: Rummagene, which extracts columns of genes from supplementary tables. Genes are given as human symbols even where the study used another organism, and not in the table's order.

Genes (18): IFNGR1, FAS, STAT6, IL6R, BECN1, MMP7, SQSTM1, TGFB1, BAX, IL2RB, CDH1, ADAM17, IL12RB1, IL4R, FASLG, IL1B, CASP3, MYD88
Column: ECAM2021-5578104.nxml--Gene_name
Caption: the higher-than-average degree, betweenness, and closeness values were considered key elements in the network (**Table 3**)  Key elements of the Feishu point efficacy systemCASP3IL1BSTAT6MYD88IL6RCDH1TGFB1FASLGIFNGR1IL4RADAM17IL2RBIL12RB1MMP7BAXBECN1FASSQSTM1

Paper: PMC8285197
